Source: Rummagene, which extracts columns of genes from supplementary tables. Genes are given as human symbols even where the study used another organism, and not in the table's order.

Genes (19): CASP9 CD14 FAS FCGR3A IFNG IL10 IL17A IL1B IL1RN IL6 LY96 NOD2 TLR2 TLR4 TLR9 TNF TNFAIP3 TNFRSF1A TNFRSF1B
Column: APT-44-554.nxml--Gene
Caption: were assessed in more than one cohort were retrieved (Clinical response criteria in Table **3**)  Odds ratio (OR) and 95% confidence interval (95% CI) for the association between anti‐TNF treatment clinical response and polymorphisms for polymorphisms investigated in more than one individual cohort using clinical response criteriaTLR2TLR4LY96TLR9NOD2CD14TNFTNFRSF1ATNFRSF1BTNFAIP3IFNGIL1BIL1RNIL6IL10IL17AFCGR3AFASCASP9

Paper: PMC5113857
